Gene lists read by software from the paper's tables and supplementary files (Rummagene). Names were converted to human gene symbols, whatever the organism studied; row order is not kept.

Genes (96): CD80, ITGB2, TGFBR1, TNFRSF17, TNFRSF25, BTN3A1, TNFRSF18, HAVCR2, CD24, IL10, TNFRSF4, NT5E, EDNRB, KLRC1, IL2RA, LGALS9, IL1B, IL6R, KLRK1, LAG3, VEGFB, ARG1, IFNA2, TNFSF18, TLR4, RAET1E, CD160, TNFSF13B, CCL5, STING1, PVR, CD70, IL4, CD40, TNFSF4, TIGIT, CX3CL1, CD40LG, CD27, IL2, ENTPD1, PRF1, TNFSF13, TNFSF9, TMIGD2, IFNA1, CD96, CXCL9, SLAMF7, CD276, BTN3A2, MICB, CSF1R, KDR, NECTIN2, CD86, IDO1, HMGB1, TNFRSF13B, VTCN1, IL6, TNFRSF9, VEGFA, ICOSLG, TNFRSF14, TGFB1, TNFSF15, BTLA, VSIR, IL1A, KIR2DL1, ULBP1, SELP, LTA, PDCD1LG2, CD244, PDCD1, IL13, CTLA4, IL10RB, TNFRSF13C, TNF, CD274, CXCL10, TNFRSF8, IFNG, ICOS, TNFSF14, KIR2DL3, CD48, HHLA2, CD47, KIR2DL2, CD28, ADORA2A, ICAM1
Column: CAS-114-1830-s001.docx-0-gene
Caption: total of 23 m6A genes were integrated from several studies, as shown in Figure **S1**  Supporting information S1  Click here for additional data file

Paper: PMC10154801
